Paper: PMC9886283 (part 217 of 238)
Gene lists read by software from the paper's tables and supplementary files (Rummagene). Names were converted to human gene symbols, whatever the organism studied; row order is not kept.

Column: Table1.XLSX-target_module_dn_symbol-Unnamed_183
Caption: Click here for additional data file
Genes (2491): A2M AACS AAGAB ABCE1 ABCF1 ABCF3 ABHD3 ABHD5 ABI3BP ABLIM3 ABR ABTB2 ACAA2 ACACA ACAD10 ACAN ACAT2 ACKR1 ACO2 ACOT11 ACOT9 ACOX1 ACSS3 ACTL6B ACTR8 ACVR1 ACYP1 ADA2 ADAMDEC1 ADAMTS6 ADCY1 ADCY7 ADD1 ADGRA2 ADGRF5 ADGRL1 ADH1A ADH5 ADIPOQ ADISSP ADK ADM ADORA2B ADORA3 ADPGK ADPRH AFG3L2 AGAP1 AGAP2 AGBL5 AGFG1 AGFG2 AGK AGO3 AGPAT5 AHCY AIDA AIMP1 AIMP2 AKAP3 AKAP5 AKAP7 AKR1C1 AKR1C3 AKR7A2 AKT1 ALCAM ALDH1A1 ALDH1A2 ALDH6A1 ALDH7A1 ALDH8A1 ALDH9A1 ALDOA ALG3 ALG6 ALKBH1 ALOXE3 AMDHD2 AMOT AMPH ANAPC1 ANAPC2 ANAPC5 ANKH ANKMY1 ANKRD11 ANO2 ANP32E ANTKMT ANXA2 ANXA3 ANXA5 AP1AR AP1G2 AP1S2 AP3D1 AP3M2 AP5Z1 APAF1 APEH APEX2 APOLD1 APOOL APPL2 APTX AR ARAP3 AREL1 ARF1 ARF4 ARF6 ARFGAP2 ARFGEF1 ARFIP1 ARFIP2 ARG2 ARGLU1 ARHGAP1 ARHGAP35 ARHGDIG ARHGEF12 ARHGEF16 ARHGEF17 ARHGEF7 ARID3A ARID4B ARID5A ARID5B ARL15 ARL2 ARL2BP ARL4C ARL6IP1 ARL6IP4 ARMC7 ARMCX4 ARMH3 ARPC1A ARRB1 ASB1 ASF1B ASGR1 ASIC3 ASNSD1 ASPHD1 ASPM ATAD2 ATAD3A ATF3 ATF5 ATG12 ATG13 ATG2B ATMIN ATN1 ATP11B ATP1B1 ATP1B3 ATP2C2 ATP5F1C ATP5F1E ATP5MC2 ATP5MC3 ATP5MF ATP5MG ATP5PF ATP6V0B ATP6V1B2 ATPAF2 ATRNL1 ATXN1 ATXN2 AUNIP AURKA AURKAIP1 AURKB AVPR1A AZIN1 B3GALNT1 B3GALT2 B3GAT1 B4GALNT1 B4GAT1 B9D2 BABAM2 BAG3 BANF1 BASP1 BATF3 BAZ1A BAZ1B BBC3 BBIP1 BBS7 BBS9 BCAP29 BCL11B BCL7B BCS1L BEX4 BFSP1 BGN BICD2 BICDL1 BIN1 BIN2 BIRC5 BLCAP BLK BLM BLMH BMI1 BMP2 BMP4 BMPR2 BMS1 BNC1 BNIP3 BOP1 BORA BPHL BPTF BRAP BRCA1 BRD4 BRD8 BRWD1 BSDC1 BST2 BTAF1 BTN3A3 BUB3 BUD23 BUD31 C10orf95 C11orf24 C11orf68 C12orf43 C19orf53 C1QBP C1S C1orf159 C1orf174 C1orf50 C2CD5 C3AR1 C5orf15 C6 C6orf47 C7 CA2 CAB39 CACNA1C CACNA1H CACNA2D2 CACNB3 CACNG2 CACTIN CACYBP CALML3 CALU CAMK1G CAMK2A CAND1 CANT1 CAPN11 CAPN15 CAPN2 CAPN7 CAPZA2 CARF CARTPT CASC3 CASD1 CASP10 CASP3 CASP7 CASS4 CBFB CBLC CBX4 CBX5 CBX6 CBY1 CCDC121 CCDC186 CCDC85B CCDC90B CCDC93 CCL19 CCNB1 CCNB1IP1 CCND3 CCNG1 CCNG2 CCNO CCR2 CCR4 CCS CCT2 CCT4 CCT6A CCT7 CD151 CD160 CD163 CD1D CD300C CD320 CD3G CD40 CD44 CD46 CD55 CD7 CD82 CD84 CD9 CDC123 CDC14A CDC20 CDC25A CDC25B CDC25C CDC6 CDCA3 CDH11 CDH15 CDH2 CDH9 CDIP1 CDIPT CDK1 CDK12 CDK17 CDK2AP2 CDK3 CDK4 CDK5R2 CDK5RAP1 CDK5RAP2 CDK9 CDKL3 CDKN3 CDON CDYL CEBPB CENPA CENPQ CEP162 CEP192 CEP250 CEP295 CEP70 CEP83 CFAP69 CFH CFI CHAF1B CHCHD2 CHD1 CHD5 CHD7 CHERP CHKA CHKB CHMP3 CHMP4A CHPF CHRDL1 CHRNB1 CHST1 CHSY1 CHTOP CIAPIN1 CIDEA CISH CIT CKAP2 CKS1B CKS2 CLDND1 CLEC11A CLIC4 CLIC5 CLINT1 CLIP1 CLIP3 CLN3 CLSTN1 CLTA CLTC CLUL1 CMAS CMC2 CMTM6 CNDP2 CNGA1 CNIH1 CNNM2 CNNM3 CNNM4 CNOT1 CNOT7 CNP CNPPD1 CNR2 COA1 COA3 COA7 COASY COL4A1 COL4A5 COL5A3 COL9A1 COMMD4 COMMD8 COMMD9 COPE COPS6 COPS7A COQ4 CORO1A CORO1C COX10 COX11 COX4I1 COX6A1 COX6B1 COX6C COX7A2L COX8A CPED1 CPLANE1 CPNE3 CPNE6 CPNE7 CPSF6 CPSF7 CRAT CRB1 CREB3 CREB3L2 CRELD1 CROCC CRTAP CRTC1 CRYL1 CSE1L CSF2RA CSF3 CSGALNACT2 CSK CSNK1A1 CSNK1E CSRNP2 CSRNP3 CSRP1 CST3 CSTB CSTF2 CTBP1 CTDSPL CTH CTNNA1 CTNNAL1 CTNND1 CTNND2 CTNS CTPS1 CTR9 CTSD CTSE CTSF CTSW CUBN CUEDC2 CUL2 CUTA CUX2 CXCL1 CXCL14 CXCL6 CXCL8 CYB561D2 CYB5R3 CYBC1 CYC1 CYFIP1 CYLD CYP11A1 CYP2J2 CYP4F12 CYP4F3 CYRIA CYTIP DAAM2 DAB2 DAG1 DAGLA DARS1 DARS2 DAZAP1 DAZAP2 DBF4 DBF4B DBR1 DCAF10 DCAF11 DCLK2 DCLRE1A DCTD DCTN6 DCUN1D1 DCX DCXR DDAH2 DDHD2 DDIT4 DDRGK1 DDX11 DDX18 DDX31 DDX39A DDX43 DDX50 DDX54 DEDD DENND1B DENND2A DENND6B DENR DESI1 DET1 DEXI DGKA DGKD DGLUCY DHCR7 DHPS DHRS1 DHRS3 DHX15 DHX30 DHX32 DHX58 DIMT1 DIP2A DIP2C DIPK1A DIRAS2 DIXDC1 DKC1 DKK1 DLD DLG3 DLG5 DLX5 DMAC2 DMPK DNAJA3 DNAJB1 DNAJC17 DNAJC9 DNMT3B DNPEP DOC2A DOCK3 DOCK4 DOK5 DONSON DPEP1 DPF2 DPH5 DPM1 DPM2 DPT DPYD DPYSL2 DPYSL3 DPYSL4 DR1 DRAP1 DRG1 DSN1 DTL DTWD1 DTX3 DTYMK DUSP26 DUSP7 DUSP8 DUT DYM DYNC1I2 DYNC1LI1 DYNLL1 DYNLRB1 DYRK1B E2F6 E2F8 EBF2 EBI3 EBNA1BP2 EBP ECHS1 ECI2 ECSIT EDC4 EDIL3 EEF1A1 EEF1D EEF2 EFCAB11 EFEMP2 EFHC1 EFNA1 EFNB1 EFR3B EGFR EGLN1 EHD3 EHHADH EHMT1 EIF1AX EIF2B1 EIF2S2 EIF3G EIF3I EIF3K EIF3L EIF3M EIF4A1 EIF4A2 EIF4A3 EIF4B EIF4E EIF4EBP1 EIF4G2 EIF4G3 EIF5 EIF6 ELAC2 ELK1 ELL ELL2 ELOVL4 ELOVL5 ELOVL6 ELP1 EMC8 EMP2 EMX2 ENDOG ENO1 ENPP4 ENTPD1 ENTREP3 EP300 EP400 EPB41L2 EPHA4 EPHA5 EPHB1 EPHX1 EPRS1 EPS8L1 ERAL1 ERAP1 ERBB2 ERC2 ERGIC3 ERI2 ERLIN1 ERN1 ERO1A ERO1B ERP44 ESD ESRP1 ETFA ETFB ETHE1 ETV3 EXOC5 EXOSC10 EXOSC4 EXOSC7 EXOSC8 EXOSC9 EXPH5 EXT1 EZH2 EZR F12 FABP6 FADD FADS1 FAF2 FAM114A1 FAM163A FAM169A FAM171A1 FAM193A FAM216A FAM3C FAM50A FANCI FANCL FARP1 FARS2 FARSA FAU FBL FBXL14 FBXO22 FBXO38 FBXO42 FBXO7 FBXW2 FCER1G FDFT1 FEN1 FER FEZF2 FGF12 FHL1 FHL3 FIBP FILIP1L FKBP10 FKBP1B FKBP3 FKBP4 FKBP8 FKRP FLAD1 FLCN FLNA FMO3 FMO4 FN3KRP FOXC2 FOXD2 FOXE1 FOXN1 FOXO3 FOXRED2 FPGT FPR3 FRK FRMD4B FSCN1 FSTL1 FTL FURIN FUS FUT6 FUT9 FXYD5 FZD10 FZD2 FZD6 FZD9 G3BP1 G6PC3 G6PD GAA GAB1 GABBR1 GABBR2 GABRD GABRG2 GADD45A GAL3ST4 GALE GALK1 GALNT11 GALNT2 GAPVD1 GAR1 GART GATA4 GATA6 GBP1 GCC1 GCK GCLM GCN1 GDAP1L1 GDF15 GDPD3 GEMIN2 GEMIN4 GET1 GGCT GGNBP2 GGT1 GHITM GINS2 GIPC2 GJA1 GLA GLB1 GLOD4 GLRX GLRX2 GLRX3 GLUD2 GMFB GNAI2 GNAZ GNB2 GNB5 GNE GNG11 GNG12 GNL2 GNRH1 GOLGA2 GOLGA3 GOLGA7 GON4L GOSR2 GPAA1 GPALPP1 GPATCH2L GPBP1L1 GPD1L GPI GPLD1 GPM6A GPN3 GPR107 GPR161 GPR162 GPR19 GPR3 GPR39 GPR4 GPR63 GPS1 GPSM2 GRAMD1B GRB7 GRIK1 GRIN1 GRK2 GRK4 GRK5 GRPEL1 GRSF1 GRTP1 GRWD1 GSE1 GSTM3 GSTP1 GTF2H5 GTPBP2 GTSE1 GUCY1B1 GYG1 H2AC13 H2AC18 H2AC8 H2AZ1 H2BC21 H2BC5 H6PD HADH HADHA HAND2 HAT1 HAUS4 HAX1 HCFC2 HCLS1 HCN2 HDAC2 HDAC4 HDHD5 HEATR1 HECTD3 HERC6 HERPUD1 HES2 HEXB HGH1 HGS HIC1 HIC2 HIGD1A HIPK2 HJURP HK3 HLA-DPB1 HLA-DQB2 HMG20B HMGN2 HMGN3 HNRNPA1 HNRNPA2B1 HNRNPAB HNRNPC HNRNPD HNRNPDL HNRNPF HNRNPUL1 HOOK1 HOXA2 HOXA3 HOXA4 HOXA7 HOXB2 HOXC4 HOXC8 HOXD11 HOXD3 HOXD9 HPD HPRT1 HPS1 HRH3 HRK HROB HS1BP3 HSBP1 HSD17B10 HSD17B11 HSD17B2 HSD17B4 HSD17B8 HSF2 HSP90AA1 HSPA8 HSPB8 HSPE1 HSPG2 HTATSF1 HUWE1 IARS1 IARS2 IBTK ICAM3 ICMT ICOSLG IDE IDH1 IDS IFI16 IFITM3 IFNAR1 IFRD1 IFRD2 IFT122 IFT56 IFT74 IGF1 IGFBP3 IGFBP4 IGFBP7 IGSF6 IKZF1 IL10RA IL17RC IL21R IL36R IL4R ILK ILRUN IMMT IMP3 IMPA2 IMPDH1 IMPDH2 INHBA INPP5J INSIG1 INSL3 INTS13 INTS15 IQCB1 IQGAP1 IRF3 IRX4 ISCA1 ISCU ISG15 ISG20 ISOC1 IST1 ISYNA1 ITGA3 ITGA5 ITGAM ITGB1BP1 ITGB5 ITM2A ITPA ITPRID2 ITSN2 IZUMO4 JADE1 JAG2 JAM2 JHY JOSD1 JPH2 JPT1 JUP KALRN KANK1 KANK2 KANSL1L KANSL2 KARS1 KAT6A KAT8 KATNIP KCNB1 KCNC1 KCND1 KCND2 KCNH6 KCNIP1 KCNJ10 KCNJ2 KCNJ4 KCNJ6 KCNK10 KCNK15 KCNMB1 KCNN1 KCNV1 KCTD13 KCTD2 KDELR1 KDELR2 KDM1A KDM2A KDM5B KDM5C KDM6B KDR KHDRBS1 KHDRBS3 KIAA0930 KIDINS220 KIF14 KIF15 KIF18A KIF2C KIRREL1 KLF11 KLF13 KLF3 KLF8 KLHDC2 KLHL18 KLHL22 KLHL26 KLK1 KLRD1 KLRF1 KLRG1 KNL1 KPNA2 KPNB1 KRI1 KRT10 KRT32 KRT37 KRT7 KRT75 L1CAM L3MBTL1 LAIR1 LAMA2 LAMB1 LAMB2 LAMB4 LARP1 LARP4 LARS2 LASP1 LBH LCMT1 LCOR LDB1 LDHB LEPR LETMD1 LFNG LGALS1 LGALS3BP LIF LIG1 LILRB1 LIN37 LIN7C LLGL1 LMAN2 LMF2 LMNB2 LOX LPGAT1 LRBA LRFN3 LRIG2 LRP10 LRP2BP LRP6 LRRC14 LRRC20 LRRC42 LRRC49 LRRC59 LSG1 LSM2 LSM3 LSM4 LSM5 LSM6 LSM8 LTA4H LTBP1 LTBP3 LTBR LXN LY6D LY6G6C LY86 LYPD3 LYPLA1 LZTFL1 LZTR1 LZTS1 MAEA MAGED2 MAGEH1 MAGOHB MAN2C1 MAOA MAP1LC3B MAP1S MAP2K2 MAP2K3 MAP2K5 MAP3K13 MAP3K7 MAP7D3 MAP9 MAPK6 MAPK7 MAPK8IP1 MAPK8IP2 MAPK8IP3 MAPK9 MAPKAP1 MARCKSL1 MAST2 MATK MBD4 MBNL1 MBOAT7 MBTD1 MBTPS1 MCF2 MCL1 MCM10 MCM2 MCM5 MCM7 MCMBP MCPH1 MCUB MCUR1 MDC1 MDM4 ME1 MED1 MED17 MED24 MED28 MEF2C MEGF6 MELK MEOX1 MEOX2 MEST METAP1 METRN METTL22 METTL8 METTL9 MFAP2 MFAP3L MFAP5 MFF MGAT3 MGRN1 MGST2 MGST3 MICA MICAL3 MIF MINDY1 MISP MKI67 MKLN1 MLEC MLH3 MLLT10 MLLT3 MLST8 MMP15 MMP2 MMP27 MMP28 MMS19 MOAP1 MOB3B MOBP MOCS1 MOGS MORC2 MORF4L2 MOSPD3 MPC1 MPDU1 MPHOSPH10 MPRIP MPV17 MPZL1 MRAS MRFAP1L1 MRPL12 MRPL13 MRPL17 MRPL18 MRPL19 MRPL22 MRPL23 MRPL24 MRPL28 MRPL3 MRPL34 MRPL35 MRPL42 MRPL57 MRPL58 MRPS12 MRPS15 MRPS16 MRPS31 MRPS7 MS4A2 MSANTD2 MSH2 MSN MSX1 MTAP MTCH2 MTHFD1 MTHFD2 MTNAP1 MTO1 MTRR MTSS1 MTSS2 MUS81 MVD MVK MX2 MXD1 MXD3 MYBPC3 MYC MYCBP MYCBP2 MYCN MYF5 MYL12A MYL12B MYL4 MYLIP MYO10 MYO1C MYO7A MYOM1 MYRIP MZT2A N4BP2L1 N4BP2L2 N4BP3 NAALADL1 NABP1 NADK NAE1 NAGA NAIP NALF2 NAP1L1 NAP1L4 NAPA NBN NCAN NCAPD2 NCAPG2 NCAPH NCBP1 NCDN NCK2 NCOA4 NCS1 NDRG1 NDUFAB1 NDUFAF4 NDUFB1 NDUFB2 NDUFB3 NDUFC1 NDUFS1 NDUFS7 NDUFV1 NEB NECAB2 NECAP1 NECTIN1 NEFM NEIL3 NEK1 NEK11 NEK2 NELFE NEO1 NET1 NEURL1 NF2 NFATC4 NFE2L2 NFE2L3 NFKBIL1 NFYB NGFR NHP2 NIF3L1 NIN NINJ1 NINL NIP7 NIPSNAP1 NISCH NIT2 NLGN1 NLK NLRP2 NLRX1 NMB NMD3 NME3 NME4 NME6 NME7 NNT NOAZFP NOCT NOL11 NOL4 NOL9 NOLC1 NONO NOP56 NOSIP NOTCH4 NOVA2 NOX4 NPC2 NPLOC4 NPM1 NPR2 NPRL3 NPTN NPY1R NR1H3 NR2F6 NR5A2 NRAS NRIP1 NRN1 NRSN2 NSA2 NT5DC2 NTAQ1 NTHL1 NTSR2 NUBPL NUCB1 NUCKS1 NUCLEOLIN NUDC NUDCD3 NUDT1 NUDT6 NUFIP1 NUP155 NUP37 NUP43 NUP54 NUP58 NUP62 NUP85 NUPR1 NVL NXPH3 OBI1 OCEL1 ODF2 OFD1 OGDHL OGFOD2 OGN OR10H3 ORC6 OSBPL10 OSBPL8 OSMR OXA1L P2RX1 P3H4 P4HA2 P4HB PA2G4 PACS1 PAFAH1B1 PAFAH1B3 PAK3 PAK4 PALLD PALM PAN2 PANK2 PARP1 PARP11 PARP12 PARP2 PARP4 PAX8 PAXIP1 PBLD PBX2 PCBD1 PCBP4 PCCB PCDH12 PCDH17 PCDHA9 PCDHB12 PCLAF PCLO PCM1 PCMT1 PCTP PCYT1A PDCD1LG2 PDCD2 PDCD5 PDCD6 PDE1B PDGFB PDGFRA PDIA2 PDK1 PDLIM5 PDLIM7 PDPN PDS5A PDZD8 PEA15 PEBP1 PECR PELP1 PEMT PENK PER1 PEX16 PEX3 PFAS PFDN4 PFKL PFN1 PGAP3 PGD PGGHG PGLS PGM1 PGM3 PGRMC1 PHACTR4 PHB1 PHB2 PHC2 PHF1 PHF11 PHF7 PHGDH PHIP PHKA2 PHKG1 PHTF2 PI4K2A PIBF1 PID1 PIEZO2 PIGC PIGG PIGK PIK3C3 PIK3CA PIK3IP1 PIK3R5 PIN1 PITRM1 PKD1 PKMYT1 PKN2 PKNOX1 PKNOX2 PLA2G2A PLAA PLAGL1 PLCE1 PLCH2 PLEK2 PLEKHA5 PLEKHB2 PLEKHG3 PLEKHG6 PLEKHH3 PLEKHM1 PLEKHM2 PLEKHO2 PLIN2 PLK1 PMAIP1 PMEPA1 PMM2 PMP2 PMPCB PMS1 PNMA2 PNMT PNO1 PNP PNPLA3 PODXL2 POFUT1 POGK POLA1 POLA2 POLDIP3 POLE2 POLE3 POLQ POLR1F POLR2A POLR2B POLR2G POLR2H POLR2I POLR2L POLR3D POLR3G POLRMT PON3 POP4 POP7 POPDC2 POR PORCN POU3F1 POU3F3 PPA2 PPAT PPDPF PPFIA4 PPIA PPIE PPM1G PPP1CA PPP1CB PPP1R12A PPP1R2 PPP1R37 PPP1R3A PPP1R9A PPP2R2A PPP2R3A PPP2R3C PPP2R5D PPP3CA PPP4C PPP5C PRAF2 PRAMEF10 PRC1 PRDM13 PRDM2 PRDX1 PRDX3 PRG4 PRIM1 PRKAB2 PRKAG1 PRKAG2 PRKAR1A PRKAR2B PRKCG PRKDC PRKG1 PRMT1 PRMT5 PRNP PROCR PRORP PROZ PRP4K PRPF18 PRPF3 PRPF4 PRPF40A PRPF8 PRPS1 PRRC1 PRRC2C PRRG2 PRRX1 PRRX2 PRSS3 PSIP1 PSKH1 PSMA3 PSMA5 PSMB10 PSMB3 PSMB4 PSMB5 PSMB6 PSMB7 PSMC1 PSMC3 PSMC4 PSMC6 PSMD1 PSMD11 PSMD12 PSMD13 PSMD14 PSME2 PSMG1 PSRC1 PTAFR PTBP1 PTCD1 PTCD2 PTCD3 PTCH2 PTDSS1 PTGES2 PTK7 PTMA PTMS PTN PTOV1 PTP4A1 PTPN21 PTPN22 PTPN3 PTPN4 PTPN7 PTPN9 PTPRC PTPRF PTPRH PTPRK PTPRO PTRH2 PUM2 PUM3 PUS1 PUS7 PYCARD PYCR1 PYGL R3HCC1 RAB11A RAB11B RAB11FIP1 RAB13 RAB1B RAB22A RAB23 RAB28 RAB3D RAB4B RAB6A RAB6B RAB8A RAD1 RAD23A RAD51 RAD51D RAD54B RAD54L RALA RALY RALYL RAMP2 RAN RANBP3 RAP2B RASA2 RASA4 RASGRP1 RASGRP3 RASL11B RASSF4 RASSF8 RBBP5 RBFOX1 RBM10 RBM23 RBM28 RBM34 RBM42 RBMX RCBTB2 RCC1L RCHY1 RCN1 RCN3 RDH11 REEP5 REL RELB RENBP RER1 RETREG2 RFC2 RFC4 RFK RFNG RFTN1 RFWD3 RFX3 RFXAP RGCC RGS11 RGS12 RGS14 RGS20 RGS5 RGS6 RHCE RHEB RHOA RHOF RHOG RIBC2 RIDA RIMS1 RING1 RIPK1 RMC1 RMND5A RMND5B RNASEH1 RNASEH2A RND3 RNF103 RNF115 RNF122 RNF125 RNF139 RNF141 RNF19B RNF220 RNF24 RNF25 RNF40 RNH1 RNPS1 RPA1 RPA4 RPF1 RPGRIP1L RPH3AL RPIA RPL11 RPL12 RPL13 RPL13A RPL14 RPL18 RPL19 RPL23A RPL27 RPL28 RPL29 RPL3 RPL31 RPL32 RPL34 RPL35A RPL36 RPL36AL RPL41 RPL5 RPL6 RPL8 RPLP1 RPN1 RPP30 RPP40 RPRM RPS12 RPS13 RPS14 RPS16 RPS2 RPS21 RPS23 RPS24 RPS25 RPS27 RPS27A RPS27L RPS4X RPS4Y1 RPS6 RPS6KA1 RPS6KB1 RPS7 RPS8 RPSA RRAGA RRAGC RRAS RRM1 RRP15 RSAD1 RSRP1 RTL8A RTN3 RTN4 RTP4 RTRAF RUVBL1 RWDD2B RXRA RXRG S100A6 SACM1L SAMD4A SAP30 SAT1 SATB2 SBNO1 SBNO2 SCAF11 SCAF8 SCAND1 SCAP SCARF1 SCD SCG3 SCMH1 SCN7A SCNN1D SCPEP1 SCRIB SDC1 SDC3 SDF4 SDHA SDHB SDHC SDR39U1 SEC11A SEC13 SEC22A SEC61A1 SEC61G SEC62 SECISBP2L SEH1L SEL1L3 SELENBP1 SEMA4G SEMA6B SEMA6D SENP3 SENP6 SENP7 SEPHS1 SERBP1 SERGEF SERINC5 SERPINA5 SERPINB13 SERPINB6 SERPINE2 SERPINF1 SESN1 SETD3 SETD5 SETD6 SETDB1 SF1 SF3A1 SF3B3 SFRP5 SFT2D2 SGCE SGK1 SGPL1 SH3BP1 SHANK2 SHB SHCBP1 SHFL SHMT1 SHQ1 SIGLEC9 SIRT4 SIVA1 SKIC2 SKP1 SLC15A3 SLC16A4 SLC17A6 SLC1A1 SLC24A1 SLC24A2 SLC25A1 SLC25A12 SLC25A15 SLC25A22 SLC25A23 SLC25A4 SLC25A44 SLC25A5 SLC27A3 SLC2A11 SLC2A6 SLC30A9 SLC31A1 SLC33A1 SLC35A1 SLC35A2 SLC35A5 SLC35B1 SLC38A1 SLC38A2 SLC39A1 SLC39A4 SLC3A2 SLC43A3 SLC46A3 SLC4A1AP SLC67A1 SLC6A8 SLC75A1 SLC7A1 SLC7A5 SLIRP SLITRK2 SMAD2 SMAGP SMAP1 SMARCA4 SMARCAL1 SMARCC1 SMARCE1 SMC4 SMPD2 SMS SMU1 SMUG1 SMYD5 SNAI2 SNAP23 SNAPC1 SNAPC5 SNF8 SNPH SNRNP40 SNRPB SNRPB2 SNRPD1 SNRPD2 SNRPF SNU13 SNUPN SNW1 SNX11 SNX13 SNX16 SNX17 SNX2 SNX24 SNX5 SOCS7 SORBS1 SORBS3 SOX17 SOX2 SOX21 SOX3 SOX4 SOX9 SP4 SPAG1 SPAG7 SPATA20 SPATA7 SPC25 SPDL1 SPHK2 SPINT1 SPOCK3 SPR SPRING1 SPRR1A SPRY4 SPTAN1 SPTBN4 SPTBN5 SQSTM1 SREBF1 SREBF2 SRGAP2 SRM SRP54 SRPK1 SRPK3 SRPRA SRPRB SRPX SRRD SRRM1 SRSF3 SRSF7 SS18L2 SSNA1 SSPN SSR1 SSR2 SSRP1 SST ST3GAL4 ST3GAL6 ST8SIA4 STAC STAG1 STAMBP STARD5 STAT6 STAU1 STIL STK38 STK4 STMN1 STON1 STRN STT3A STUB1 STX10 STX3 STXBP1 STXBP2 STXBP5L STYK1 STYXL1 SUCLG1 SUCO SUGCT SUGP1 SUOX SUPT16H SUPT20H SUV39H1 SUZ12 SYK SYN1 SYNDIG1 SYNGR2 SYNJ2BP SYNM SYNRG SYT13 SYT5 SZT2 TACC3 TADA3 TAF1 TAF10 TAF1B TAF1C TAF4B TAF6L TAGLN3 TANC2 TANK TAPBP TAPBPL TARBP1 TARBP2 TARDBP TARS2 TAS2R16 TASL TBC1D1 TBC1D15 TBC1D16 TBC1D4 TBC1D5 TBL2 TBP TBR1 TBX6 TCAF1 TCEA2 TCEAL2 TCF15 TCF3 TCF7L1 TCN1 TCOF1 TCP1 TDP1 TDRKH TECPR2 TECR TEF TEFM TENM3 TENT4A TERF2IP TES TESC TESK1 TFDP1 TFEC TFPI2 TFPT TGFB3 TGFBRAP1 TGM3 THAP11 THAP3 THBS2 THOC2 THOC6 THRA THTPA THUMPD2 THYN1 TIAL1 TIMELESS TIMM17A TIMM17B TIMM23 TIMM8B TIMM9 TIMP2 TIPIN TIPRL TK1 TKT TLCD3A TLE3 TLE5 TLK2 TLR3 TM4SF1 TM6SF1 TM9SF3 TMA16 TMCO1 TMED1 TMED10 TMED2 TMED3 TMED5 TMED9 TMEM106C TMEM109 TMEM11 TMEM121 TMEM135 TMEM14A TMEM151B TMEM183A TMEM187 TMEM204 TMEM222 TMEM223 TMEM243 TMEM258 TMEM33 TMEM35A TMEM39A TMEM45A TMEM53 TMEM94 TMEM97 TMLHE TMPO TMX1 TMX2 TNC TNFRSF21 TNFSF9 TNIP1 TNNI3 TNNI3K TNS3 TOB2 TOMM34 TOP1 TOP2A TOP2B TOP6BL TOPBP1 TP53 TP53AIP1 TP53BP1 TP73 TPI1 TPM1 TPM4 TPMT TPP2 TPST2 TPX2 TRA2B TRAF1 TRAK2 TRAP1 TRAPPC3 TRAPPC9 TRIAP1 TRIB1 TRIB2 TRIM15 TRIM28 TRIM3 TRIM33 TRIM46 TRIO TRIP10 TRIP12 TRMT61A TRMT61B TRMU TROAP TRPC1 TSEN34 TSHZ2 TSKS TSLIG2 TSLIG3A TSNAX TSNAXIP1 TSPAN12 TSPAN2 TSPAN32 TSPAN4 TSPAN8 TSPO TSPYL1 TSR1 TSR3 TTC1 TTC13 TTC17 TTC23 TTC39A TTC9 TTF1 TTK TTN TUBA1B TUBA4A TUBB TUBB3 TUBB4B TUBD1 TUFT1 TULP4 TUSC3 TUT1 TUT7 TWF2 TXK TXLNA TXN TXNL4A TXNRD1 TYK2 TYMS TYRO3 UBA3 UBAP1 UBAP2 UBAP2L UBE2C UBE2E1 UBE2L3 UBE2M UBE2Q1 UBE2S UBE2V2 UBE2Z UBE4B UBR2 UCK2 UFD1 UFM1 UNC119B UNG UPK1A UQCC1 UQCRB UQCRC1 UQCRC2 UQCRQ URB2 URGCP URM1 USF2 USP1 USP22 USP3 USP49 USP7 USP8 USP9X USPL1 UTP11 UTP14A UTP18 UTP3 UVRAG VAC14 VAMP5 VAPB VASP VAT1 VBP1 VCL VCPKMT VDAC1 VDAC2 VDAC3 VEZF1 VIPAS39 VOPP1 VPS26A VPS35L VPS37B VPS39 VPS4A VPS51 VPS72 VTI1B VWA1 VWA8 WAC WAPL WASF3 WASHC5 WDR1 WDR12 WDR13 WDR3 WDR4 WDR45 WDR77 WDR82 WHRN WIZ WNT11 WNT5B WNT6 WRN WSB2 WT1 WWOX WWTR1 XDH XPA XPO1 XPO6 XRCC6 YAP1 YARS2 YEATS4 YIF1A YIPF4 YKT6 YME1L1 YTHDC1 YTHDF2 YWHAB YWHAE YWHAH YWHAQ ZBTB1 ZBTB11 ZBTB7B ZC3H11A ZC3H13 ZC3H3 ZC3H4 ZC4H2 ZDHHC24 ZDHHC7 ZFAND1 ZFHX4 ZFP2 ZFP36 ZFP36L1 ZFP69B ZFTRAF1 ZFYVE26 ZKSCAN8 ZMAT4 ZMAT5 ZMPSTE24 ZMYM1 ZNF117 ZNF142 ZNF174 ZNF175 ZNF184 ZNF197 ZNF200 ZNF219 ZNF22 ZNF222 ZNF234 ZNF235 ZNF236 ZNF24 ZNF276 ZNF34 ZNF343 ZNF354A ZNF395 ZNF423 ZNF426 ZNF432 ZNF440 ZNF442 ZNF45 ZNF460 ZNF484 ZNF500 ZNF506 ZNF536 ZNF550 ZNF551 ZNF574 ZNF609 ZNF623 ZNF638 ZNF654 ZNF669 ZNF672 ZNF675 ZNF750 ZNF75D ZNF783 ZNF804A ZNF839 ZNRD2 ZPR1 ZSCAN31
